Paper: PMC12745949
Source: Rummagene, which extracts columns of genes from supplementary tables. Genes are given as human symbols even where the study used another organism, and not in the table's order.

Column: mmc1.docx-0-Gene
Genes (40): APLN, ARHGEF6, ARX, BCAP31, DKC1, DLG3, DUSP9, ELF4, ESX1, FGF13, FLNA, GK, GPR50, HTR2C, IL1RAPL2, IRS4, MAGEH1, MBNL3, MORF4L2, MOSPD1, NDUFB11, NHS, NR0B1, OGT, PAK3, PLP2, RP2, RPL36A, SASH3, SLC25A14, SLC25A43, SLC9A6, SLITRK2, SOX3, STARD8, TMEM185A, TSC22D3, TSPYL2, ZBTB33, ZNF75D

Column: mmc1.docx-1-Gene
Genes (10): ARAF, CSK, ELK1, GRB2, IRAK1, IRAK3, MAPK1, PAK3, TLR7, TLR9

Column: mmc1.docx-3-Gene_present_study
Genes (30): ATP6AP2, BCAP31, BRCC3, CDK16, CFP, CHST7, CUL4B, EBP, FAM50A, FGD1, FUNDC2, GPC4, HCCS, HTATSF1, IDH3G, IDS, IRAK1, KBTBD6, PQBP1, RAP2C, SCLY, SH3KBP1, SHROOM4, SLC9A6, SLITRK2, SLITRK4, SMARCA1, TCEAL6, UBE2A, UBL4A

Column: mmc2.xlsx-DMPs_with_Δβ_1_PBC_vs_HC-Annotated_gene
Genes (12): ALOX12, C1QTNF3, ERN1, GAS2, GNAS, GPR161, GSTP1, IMPACT, KLHL30, PRKAR1B, RHOD, SPNS3

Column: mmc2.xlsx-DMPs_with_Δβ_1_ChrX_PBC_vs_HC-Annotated_gene
Genes (25): APLN, ARHGEF6, ARX, BCAP31, FGF13, GPR50, HTR2C, IL1RAPL2, IRS4, MBNL3, MORF4L2, MOSPD1, NDUFB11, NHS, NR0B1, PLP2, RP2, SLC25A14, SLC25A43, SLC9A6, SOX3, STARD8, TSPYL2, ZBTB33, ZNF75D

Column: mmc2.xlsx-DMPs_with_Δβ_1_PBC_vs_AIH-Gene
Genes (50): ACOT7, ACOX2, ACTN4, ANGPTL6, ANKRD11, ARHGAP10, ARHGAP26, ARHGEF3, ARID5B, ASPH, ATP11A, B4GALT5, BIN1, C1QTNF3, CBFA2T3, CHD9, EEIG2, FAM107B, GALNT18, GAS7, GRAMD1A, GRAP2, HECW2, HIPK2, IQSEC1, ITGAE, KCNQ1, LIMK1, LPCAT1, LYST, MAML3, MSI2, NCOR2, NSMCE2, PACSIN2, PTPRN2, RAP1GAP2, RGS3, RPH3AL, SH3BP5, SIK3, SMAD3, SNX8, SORCS2, TNXB, TTYH3, USP7, WDFY2, XYLT1, ZMIZ1
